Paper: PMC9122932 (part 2 of 23)
Gene lists read by software from the paper's tables and supplementary files (Rummagene). Names were converted to human gene symbols, whatever the organism studied; row order is not kept.

Column: 41598_2022_12610_MOESM2_ESM.xlsx-Supplementary_Table_S9-Unnamed_34
Caption: of patients in the BKT cohort are shown in Table 1 and Supplementary Table **S1**  Supplementary Tables
Genes (79): FHL1, CDKN2A, IFNA5, GADD45A, BMP2, WHAMM, GJA1, CD28, TAOK3, ATM, MNDA, PLXNB2, PROX1, IRS2, ZWINT, ZNF268, CDKN1C, H1-8, PYCARD, MEF2D, FGF2, ANXA2, CENPE, PAF1, ELN, HMGB2, FOXP3, TBX2, PDGFRA, SGO2, ANAPC15, USP22, IQGAP3, ORC6, MYB, PAFAH1B1, ANAPC10, EPCAM, ZMPSTE24, SOX10, EBI3, E2F4, CYP1A1, RBM7, CNOT10, HECW2, PLK3, NCAPH2, CSF1R, SIRT6, WNT4, N4BP2L2, TLR4, VEGFC, KLHL22, SOX11, ATF5, POLE2, RICTOR, CDKN2D, TBX1, IGFBP2, DYNC1I2, HPGD, CCNB1, ELF4, ID2, PRMT5, KCNK2, TFRC, DCUN1D3, PRKD1, DCTN3, IL10, NDC80, ALOX12, NME6, HSPA2, MAPK15

Column: 41598_2022_12610_MOESM2_ESM.xlsx-Supplementary_Table_S9-Unnamed_35
Caption: of patients in the BKT cohort are shown in Table 1 and Supplementary Table **S1**  Supplementary Tables
Genes (78): NUDT16, RAD21, EPO, ILK, FOXP2, IFNA6, CDK2, RBM14, IDO1, TUBB, UBR2, ZNF385A, HYAL1, TBX5, IL1B, ATRX, HMOX1, CNOT1, IL23A, HAUS1, PDGFRB, ZEB1, ZBTB7B, CENPF, SGO1, PDPK1, CD55, THOC1, MTOR, COL8A1, ATM, NPM2, SLURP1, TPRA1, PRKD2, ORC3, EHMT2, DTL, SPEG, EPHB1, SOD2, DAZL, PIWIL2, DDX3X, IL34, GJC2, FAM107A, MAPK8IP1, BRD4, ASPM, KMT2E, CDK3, HTR1B, MAP3K5, NF2, TLR4, CNOT2, ZFP42, PLK3, FGF7, CDK6, CDX2, TAFA1, CCNB1, CD274, CDKN1B, PAX6, INTU, CDKN2A, FOXG1, C14orf39, FZD3, TERT, NDC80, SOX11, EME2, VDR, GPNMB

Column: 41598_2022_12610_MOESM2_ESM.xlsx-Supplementary_Table_S9-Unnamed_36
Caption: of patients in the BKT cohort are shown in Table 1 and Supplementary Table **S1**  Supplementary Tables
Genes (76): INPP5D, CHEK2, CNOT3, ZFP36, IFNA7, CDKN2B, C1QL4, POLA2, TNFRSF4, MDM2, UHMK1, GJA1, MAD2L2, TSPO, INO80, STOX1, FGF9, GPNMB, XRCC6, NUP62, PLA2G2A, INSM1, PPP1R16B, MEPCE, TOPBP1, DLG1, GPC3, VAV3, NFATC2, SUN1, PSMD14, MMP2, GADD45A, IL2, NRARP, PRKAR1A, SYF2, UIMC1, NEDD1, APP, PPP2R1A, PLK5, DISP3, TENM1, CDK4, MCMDC2, TICAM1, PHF14, LSM11, ID2, PTCH1, NR4A1, CETN2, ARID3A, MYO16, EP300, KITLG, PLA2G1B, MAEA, GATA6, GHRL, SIRT2, LEF1, RB1, IHO1, HUS1B, TBX3, ZW10, DIPK2A, ANXA1, CD81, COL8A2, TGFBR2, NOTCH1, TUBB4A, ERBB2

Column: 41598_2022_12610_MOESM2_ESM.xlsx-Supplementary_Table_S9-Unnamed_37
Caption: of patients in the BKT cohort are shown in Table 1 and Supplementary Table **S1**  Supplementary Tables
Genes (74): PAWR, PLK4, IL2RA, IL20RB, ATAD5, VEGFA, TERT, GIGYF2, CDKN2C, IQGAP3, NACC2, MMP9, CIP2A, RBM5, ASZ1, SFN, CNOT6L, AGER, GATA2, CTDSPL, UBXN2B, DISC1, PTPRK, PML, BIN1, CHEK1, PLCG1, IGF1, RPTOR, ERBB4, CNOT4, CITED1, PENK, PRNP, HTR2B, KDM1A, BUB3, FGF10, PRKACB, NCKAP1L, ARG1, JMY, MEI4, MLH1, SPO11, TIPIN, SHOC1, MDM4, TGFB3, STAG1, TNF, CDKN2B, E2F1, EPPK1, TACC3, ANAPC1, CENPI, REG3G, FHL1, ERCC6, RC3H1, PLK1, LDLRAP1, RHOA, TUBB4B, ABL1, CARM1, DDX3X, PSMB11, MAD2L2, IFNA8, NDE1, FKBP1B, KCNA5

Column: 41598_2022_12610_MOESM2_ESM.xlsx-Supplementary_Table_S9-Unnamed_38
Caption: of patients in the BKT cohort are shown in Table 1 and Supplementary Table **S1**  Supplementary Tables
Genes (76): PSMA8, TACC3, TRIM71, BTN2A2, CNOT1, PRKAR1A, PPARG, EPGN, ATF5, FBXO7, DDX11, PTN, SGPP2, IL10, MRE11, CDKN1C, RBPMS2, RNF10, RGCC, PLK3, PINX1, PLAG1, VPS4A, OVOL2, FOXJ1, FOXO1, PLK2, E2F4, TOPAZ1, PSME3, IL4, CDK7, IFNA10, BUB1, PRKDC, EREG, AQP1, MEIOB, TAF1L, FGFR1, CARD11, NOX1, FOXO4, ARG2, CIB1, WNT2, DAZL, E2F7, CD209, GML, IL23R, AHCTF1, MZB1, CARM1, FOXN3, PRIM1, NF1, THPO, GPAM, NGFR, GLI3, CCND1, DCUN1D3, CASK, LHX1, MEF2C, TGFBR3, GDF2, KATNB1, AURKB, PCNA, GPR183, TPM1, CDKN2D, CX3CL1, TNK2

Column: 41598_2022_12610_MOESM2_ESM.xlsx-Supplementary_Table_S9-Unnamed_39
Caption: of patients in the BKT cohort are shown in Table 1 and Supplementary Table **S1**  Supplementary Tables
Genes (76): CDC14C, MUC1, NEK6, IL6, NANOGP8, NQO2, UBD, DAB2IP, OSR1, TP63, RIDA, RPS3, SRSF6, HLA-DMB, CNOT10, LSM11, TRIP13, TREM2, CEBPA, PLK3, RDX, FLNA, SFN, CDK4, NSL1, PDGFC, CCN2, WNT2, FOXP1, FZR1, USP47, MSH4, IGFBP5, METTL3, EFNB1, PIWIL4, ANAPC10, APLN, FGFR2, IRS2, NIPBL, E2F7, ANKRD31, LGALS9, CTLA4, GHSR, WNT5A, CARM1, NF2, LRP2, IL13, HPN, ZNF335, CNOT6L, CDK5, CD320, IFNA13, RACGAP1, AKT1, PRNP, CDKN3, NEUROD4, CDKN2A, GML, NR2E1, EGFR, CCNO, ITGA4, CEP164, FAM107A, MAB21L2, TMEM131L, BUB1B, HFM1, PRIM2, HUS1B

Column: 41598_2022_12610_MOESM2_ESM.xlsx-Supplementary_Table_S9-Unnamed_40
Caption: of patients in the BKT cohort are shown in Table 1 and Supplementary Table **S1**  Supplementary Tables
Genes (72): DMRT1, HLA-DPA1, SFN, LYN, ICOSLG, HIF1A, MYOCD, ERN1, UBD, GJA1, APOE, NOTCH1, SATB1, ITGB3, IL6, POLE4, PPP1CC, IFNA14, SYCE2, SLC38A9, CDKN2C, MYOG, CDK9, ZNF385A, VEGFD, TWSG1, EIF4G1, PRDM9, STAMBP, TPR, MYBBP1A, CX3CL1, MAPRE1, PSMA1, FBXO5, P2RY6, JUN, TLR9, PDCD4, GADD45A, NME6, TRIAP1, PSMA8, ATM, CDC20, ZMIZ1, NDC80, SIN3A, CTNNB1, OTP, PRAMEF27, TERB2, ADAM17, INTS7, TTL, AHR, VEGFA, WNT3A, SDCCAG8, IL6ST, WNT11, NACC2, TPRA1, BCL11B, BTN2A2, CHEK2, CD109, MAEA, GPER1, CCNB1, DMRTA2, DCTN2

Column: 41598_2022_12610_MOESM2_ESM.xlsx-Supplementary_Table_S9-Unnamed_41
Caption: of patients in the BKT cohort are shown in Table 1 and Supplementary Table **S1**  Supplementary Tables
Genes (72): CCNYL1, HLA-DPB1, SPRY1, DBF4, VEGFC, DLC1, IPO7, OVOL1, GNAI2, ARID3A, CDKN2D, RGCC, CTPS1, ADIPOQ, CNOT10, CBX3, CPB2, BRINP1, RAD1, PRMT5, CDK1, FOXE3, NF1, LHX5, EME1, RNF41, ANG, TPX2, IFNA16, CENPE, PSMA2, IL6R, GTSE1, S100A6, SNAI2, RAD54B, CACUL1, ZNF335, ATM, PRKCH, FGF2, AGO4, RPA4, IL12A, MEF2C, APOH, SASH3, CDKN2B, KANK2, TNFSF13B, PAK1, AICDA, CDK6, ATRX, DCTN2, HUS1B, HMGB2, JUN, AIF1, SH2B1, DLL4, PELI1, DYNC1H1, FAT4, LIG4, MNDA, CD38, TTK, NCSTN, ORC3, STAT5B, CSNK1D

Column: 41598_2022_12610_MOESM2_ESM.xlsx-Supplementary_Table_S9-Unnamed_42
Caption: of patients in the BKT cohort are shown in Table 1 and Supplementary Table **S1**  Supplementary Tables
Genes (71): XRCC3, EPO, CNOT2, CSNK1E, HLA-E, EME2, IL10, PSMA3, MEF2C, TAFA1, RASSF10, DAB2IP, YTHDC2, PTPN6, CENPF, NDRG1, RBM14, GIGYF2, PDGFB, CNOT7, CCNO, KDR, ATF2, PSMD14, FZD3, FGF9, PDCD1LG2, LTA, PPP2R1A, NACC2, PKN1, CNTRL, DCHS1, SPRY2, PAX6, PSMB11, LAMTOR5, AR, EP300, IL12B, CD40, ATM, DMRTA2, DUSP1, PRKCI, CDKN3, ANAPC15, ADAM10, MEIS1, DTL, FLT4, KASH5, PAXIP1, CENPE, NGFR, ANKRD17, HNRNPU, ZFP36L1, EMC10, BIRC5, E2F7, IL27, PLXNB2, GNAI3, BMI1, TERT, DRD2, POLD4, SDE2, IFNA17, SIX2

Column: 41598_2022_12610_MOESM2_ESM.xlsx-Supplementary_Table_S9-Unnamed_43
Caption: of patients in the BKT cohort are shown in Table 1 and Supplementary Table **S1**  Supplementary Tables
Genes (70): ERBB2, KLF9, SIRT1, NDC1, UIMC1, ANG, NINL, IL13, CENPF, XCL1, CTNNB1, HMGB1, CYP1A1, DONSON, SHH, DRD3, CD55, NES, NPM2, UBE2E2, ISL1, ATF2, PSMA4, CD74, GML, PTN, BTC, ID4, DCUN1D3, FGFR1, ABL1, PDCD2, FBXO5, NANOG, TTK, CDKN2C, CASP3, SKA2, UBE2C, CNOT3, HORMAD2, PELI1, PAWR, WIZ, GADD45A, ZNF207, ARG1, DHRS2, IL12RB1, CENPX, MDK, E2F1, HHIP, PRMT1, NEK10, RPTOR, RGCC, IFNA21, ZNF385A, CHRD, CEP120, CTDSPL, GPNMB, AKT1, ASPM, CETN2, CDKN1A, NOTCH1, ADARB1, POLDIP2

Column: 41598_2022_12610_MOESM2_ESM.xlsx-Supplementary_Table_S9-Unnamed_44
Caption: of patients in the BKT cohort are shown in Table 1 and Supplementary Table **S1**  Supplementary Tables
Genes (74): CCND1, TGM1, ACE, PLAGL1, NPR1, IRS2, HSP90AB1, CDKN2D, HIF1A, FYN, UBE2B, SYF2, GATA2, FOXJ2, CNOT4, CDC45, DCTN1, CEP131, FBXO5, ARID3A, PLK4, HMGA2, GADD45A, ASCL1, E2F4, KHDRBS1, SMARCD3, TUBA1B, MLH3, NOP53, MIF, IL18, PSMA5, CALCRL, ATXN1L, CX3CL1, SLC39A10, TEX15, PLK3, DDIT3, MAD2L2, PEMT, FGFR2, CYP1A1, SIRT6, CDK2AP2, PIM1, KRT4, IFNB1, SFN, EZH2, ARNT, HEXIM1, SDC4, FCGR2B, CDT1, HES1, DAB2IP, KDM5B, TOPBP1, CD81, PSMA8, CDK7, IL15, ERCC1, MEI1, MTOR, WNT1, FOXP3, TNFSF9, SHH, NUP43, RAD51, GPER1

Column: 41598_2022_12610_MOESM2_ESM.xlsx-Supplementary_Table_S9-Unnamed_45
Caption: of patients in the BKT cohort are shown in Table 1 and Supplementary Table **S1**  Supplementary Tables
Genes (69): GBX2, SMO, IGF1, SKI, TACC3, FGF10, MYB, MTBP, PCNA, ATP5F1A, RRAGB, RGCC, IRAK1, E2F1, INCENP, ID2, SIX3, IL18, GPNMB, ZBTB7B, GSTP1, PSMA6, FADD, NPR3, TLR4, RDX, CUL4B, HMGB1, PLK1, SGO2, IFNW1, DYNC1H1, TEX12, CHEK1, PRKAR1A, VSIR, KCNA1, CDK8, STAG2, SENP2, EREG, MAD1L1, EP300, LRRC32, MAJIN, ZNF268, STXBP4, DDX3X, NAP1L1, TPRA1, WNT2, FOXP2, TUBB3, WNT5A, ZMPSTE24, HINFP, ZBTB49, CEP152, DLG1, CYBA, CENPF, DAZL, FOXC1, PTPRC, CETN2, APC, PIM1, CDK6, E2F7

Column: 41598_2022_12610_MOESM2_ESM.xlsx-Supplementary_Table_S9-Unnamed_46
Caption: of patients in the BKT cohort are shown in Table 1 and Supplementary Table **S1**  Supplementary Tables
Genes (72): E2F4, WNT5A, EZH2, DYNC1I2, MDM2, DDRGK1, SOX10, NSMCE2, GADD45A, CGA, HMGB2, ITGA2, SOX18, HRAS, CDKN1B, PLA2G2D, CEP43, TUBB4A, PLK4, GHRL, TERB1, CRLF3, DHFR, CDC14C, CARM1, CCL2, BMPR1A, NF1, UPF1, MEF2C, SFTPD, HAND2, FMC1, PML, LTBP3, GAS2L1, SMARCD3, IL21, GIGYF2, ERCC4, DISC1, MAPK1, FHL1, SGO1, AGER, BRD7, TOPORS, JAK3, SOX4, CDKN3, PSMA7, IKZF3, FOXC2, RIDA, VDR, CEBPA, USP44, FBXL7, IL2, MYC, RAD9B, PTTG2, IGF2, GAL, CALR, CENPS, CUL4A, HUS1B, RICTOR, TEX11, HMGCR, INSM1

Column: 41598_2022_12610_MOESM2_ESM.xlsx-Supplementary_Table_S9-Unnamed_47
Caption: of patients in the BKT cohort are shown in Table 1 and Supplementary Table **S1**  Supplementary Tables
Genes (71): SMO, BMPER, FANCA, ZFP36, CNOT1, DHCR24, AKAP8, SOX10, RNASEH2B, MECP2, PRMT1, DLL4, FOXN3, LSM10, MYBBP1A, TRIAP1, EPGN, NES, CGRRF1, NF2, MEIS1, MEIOC, ENPP3, CNOT7, NUPR2, AKR1B1, CDK9, NR2E1, FERMT1, TERT, ADAM17, TOM1L2, NACC2, HORMAD1, JCAD, DDX3X, RGCC, TNFRSF21, PSMB1, PLA2G2F, MCMDC2, GLI1, ECT2, JAK2, PSME4, FOXJ1, TIPRL, TUBB4B, NDUFS4, BCL2, IGFBP2, OGN, HPSE, GDF11, KIF2A, MAPK11, PIDD1, PRDM9, CEBPB, DNM2, HMOX1, LEP, RFC1, CUL3, PHF14, ARID3A, NPM2, PLK2, DOCK2, FHL1, IL4

Column: 41598_2022_12610_MOESM2_ESM.xlsx-Supplementary_Table_S9-Unnamed_48
Caption: of patients in the BKT cohort are shown in Table 1 and Supplementary Table **S1**  Supplementary Tables
Genes (68): MYOG, CNOT11, TMOD3, KLHL22, EPPK1, SOX5, NF1, EIF2AK2, STAG1, PSMB2, RNF212, MYO16, PSMA8, ZFPM2, NOTCH1, BTN2A2, SOX11, DLG1, TRIP13, VEGFA, PPARG, RFC2, GLI2, SPRY1, PLK2, GPR183, PPARGC1A, IL1B, EME1, ARID3A, IL5, FAM107A, SP1, HUS1, GNRH1, NR4A1, FBXO6, SHH, PRMT2, SHOC1, FLT3LG, DDX11, NEK6, ATF5, CIB1, JUN, PLA2G2A, HPGD, GTSE1, LGALS9, TRIB1, CCNB1IP1, TBX20, UBD, EDN1, CTC1, CGREF1, BCL6, FANCD2, ENSA, PRKD2, TNF, CITED2, CLASP1, LIG1, CDK10, E2F1, PPARD

Column: 41598_2022_12610_MOESM2_ESM.xlsx-Supplementary_Table_S9-Unnamed_49
Caption: of patients in the BKT cohort are shown in Table 1 and Supplementary Table **S1**  Supplementary Tables
Genes (69): HAUS5, CDC23, CDKN1C, HES5, TERT, NEUROG1, PTEN, CCND2, CTNNB1, CASK, PPARG, TUBB4A, DDX39B, RFC3, PRDX3, ZNF268, DUSP1, PTN, MSH6, HEY2, IL20RB, CDC14C, DAZL, DLX5, FBXO4, MARCHF7, TMEM131L, CDC20, PRKDC, APOA1, PRMT1, CEP250, GEN1, ANAPC4, ARPP19, IL2, ANAPC10, PSMB3, DCTN2, SOX10, TUBB, CNOT1, CHERP, NOTCH1, SYNJ2BP, RAD51, IL7, CCDC88B, PAX6, MAPK15, BMP4, SPRY2, PPP1R16B, EFNB1, E2F4, CENPP, HTR1B, GLI3, EDN3, RRAGA, VEGFC, E2F7, RIDA, BST1, PDGFD, PKD2, STAT3, DDR2, PLCB1

Column: 41598_2022_12610_MOESM2_ESM.xlsx-Supplementary_Table_S9-Unnamed_50
Caption: of patients in the BKT cohort are shown in Table 1 and Supplementary Table **S1**  Supplementary Tables
Genes (68): RAD51C, E2F1, P3H3, IL7R, PLAGL1, ADAM17, IK, PAWR, GATA2, CNOT6L, SPRY1, SDCCAG8, CCNB1, CHEK2, ANXA1, BMP4, AHR, BRINP1, PRL, PTTG2, PRKAR1A, PSMC3IP, UBE2E2, PRKG1, RFC4, NDC80, PTPRC, ESRRB, E2F6, IL24, ANXA9, PIM1, BRD4, BTK, PCBP4, VPS4A, PSMB4, NEK6, CDC25A, MDM2, ALOX12, EGF, LGALS9B, TEAD3, DMRT1, IL2RA, ID2, GNAI2, MAD2L1, SPAG5, TOM1L2, DLX6, TP63, NR4A3, EXD1, SIRT2, HTR2B, CDON, CCND3, NPM1, ICOSLG, TSPO, GPR15LG, TUBB4B, MYO16, CDKN2A, CDKN1A, FZD3

Column: 41598_2022_12610_MOESM2_ESM.xlsx-Supplementary_Table_S9-Unnamed_51
Caption: of patients in the BKT cohort are shown in Table 1 and Supplementary Table **S1**  Supplementary Tables
Genes (67): TP53, TNFRSF13B, CEND1, DCTN3, E2F4, CDK2AP2, CENPE, SIN3A, FBXL7, CTNNBIP1, STXBP4, MED31, CD46, SPHK1, ELL3, DAB2IP, DNMT3L, IL4, BTG3, RAD21L1, ZW10, CCNE1, CDC25B, PRMT5, PKN1, PLK2, STOX1, MDM4, AIF1, PRDX4, CNOT6, OVOL2, ESM1, USP17L2, ADAMTS1, SPRY2, PBX1, AGTR1, PML, PSMB5, PYCARD, DYNC1H1, APOE, EGFR, BTN2A2, LGALS9C, RBP4, TFRC, GDF2, WAPL, IFNG, SLC39A5, MTOR, SDCCAG8, RFC5, FOXA1, TNF, CDKN2B, HFM1, GADD45A, IL10, PPARD, PRPF19, THBS1, APLN, MCM2, PAGR1

Column: 41598_2022_12610_MOESM2_ESM.xlsx-Supplementary_Table_S9-Unnamed_52
Caption: of patients in the BKT cohort are shown in Table 1 and Supplementary Table **S1**  Supplementary Tables
Genes (66): IL5, MIF, WBP2NL, SLC2A8, VEGFA, CENPF, MXD4, ANAPC5, CCNA2, RAPGEF1, MCM3, POU4F1, EIF4G1, CLCF1, SPN, DBF4, HNRNPU, CDCA5, TLR4, B4GALT1, PRKAR1A, ANAPC10, APOH, ADAMTS1, CD274, BCL6, CDC73, CDC25C, CCNY, IL33, PSMB6, PLCB1, FZD9, ELF4, ABCC4, APOD, SAV1, MFN2, EPCAM, SYF2, APLNR, CEP43, CX3CL1, GML, FBXO7, ZMPSTE24, PTEN, EIF4E, IL13, PSME4, NCK1, CDC14C, PRNP, DRD2, E4F1, RCC1, GADD45A, PITX3, SYCE3, KATNB1, XRCC6, BAX, BUB3, PDGFA, TUBGCP3, ZNF268

Column: 41598_2022_12610_MOESM2_ESM.xlsx-Supplementary_Table_S9-Unnamed_53
Caption: of patients in the BKT cohort are shown in Table 1 and Supplementary Table **S1**  Supplementary Tables
Genes (66): DLG1, ECM1, APEX1, IL10, DMRT1, SCGB1A1, PTGIR, RXRA, CCNI, IGF1, RBL2, TBC1D8, PNP, FAM9A, FHL1, PPP2R5B, C14orf39, RNF10, TENM4, AIF1, SYCP1, SEMA5A, CTCF, SFN, MCM4, GHSR, RACK1, CNOT6L, CDC6, ECD, ZNF335, SACK1D, IL5RA, IL27, TWSG1, DRD3, GAPT, PSMB7, EIF4G2, TNFRSF4, INPP5D, DLL4, SIRT6, CCNO, GPNMB, RACGAP1, FOXO4, MAD2L1, FBXO5, MAPK1, DTL, LILRB1, AURKB, CCNB1, TAFA1, EIF4EBP1, CDKN1A, VEGFC, PIM2, CDKN1B, CNOT10, UBR2, WNT3A, ANXA1, RPA1, PDPN

Column: 41598_2022_12610_MOESM2_ESM.xlsx-Supplementary_Table_S9-Unnamed_54
Caption: of patients in the BKT cohort are shown in Table 1 and Supplementary Table **S1**  Supplementary Tables
Genes (61): ITGB1BP1, EIF4G1, MAD2L2, RPA2, RINT1, PELI1, NDRG4, DMRTA2, ARID3A, GPR37L1, MCM5, ANAPC11, CNTRL, CDKN2C, FOXP3, FBXO7, HES1, ATF5, ADARB1, HHLA2, MUC1, ZMPSTE24, PHB2, MDM2, KCNH5, APPL2, CD180, MAPK11, CETN2, TYROBP, AKAP8, HSPA2, EP300, TRIP13, DAGLA, VTCN1, ITGA4, EHMT2, RGCC, EPO, C5AR2, EDNRB, NCAPD3, IL6, LDLRAP1, PDGFB, LRRC32, BUB1, ZNF385A, CENPV, CD74, CDC45, RBPMS2, PSMB8, FAM9B, SPINT2, HIF1A, PIDD1, KITLG, RCC1, NCKAP1L

Column: 41598_2022_12610_MOESM2_ESM.xlsx-Supplementary_Table_S9-Unnamed_55
Caption: of patients in the BKT cohort are shown in Table 1 and Supplementary Table **S1**  Supplementary Tables
Genes (63): RPA3, ERBB2, ATAD5, BTG3, PTPN6, AIF1, HAUS1, CUL4B, IGFBP3, PDCD1LG2, VPS4A, KANK2, NDRG2, TBX20, CDKN2D, CDKN1B, LYN, MYOG, MDM4, ITGB3, ACVRL1, PTPN22, FAM9C, BABAM1, CNOT10, TACC3, AKT2, RPL26, PLRG1, SUN1, BMPR1A, EP300, PDGFRA, GATA6, MCM6, HSF1, NDC80, CORO1A, ASCL1, CDC6, BUB1B, CNOT11, IL6ST, UBE2C, EFNB2, ESPL1, PSMB9, LBX1, PHLDA1, DUSP3, IHO1, DUSP1, PLK4, IL23A, LIMS2, ID2, PLA2G2E, GLUL, MEF2C, ADGRG1, PIM2, FZD3, SOX17

Column: 41598_2022_12610_MOESM2_ESM.xlsx-Supplementary_Table_S9-Unnamed_56
Caption: of patients in the BKT cohort are shown in Table 1 and Supplementary Table **S1**  Supplementary Tables
Genes (59): MEF2D, CTCF, ID4, PRMT5, ANAPC16, CNOT7, FOXO4, MCM7, SOX4, JUN, PDGFRB, STAG2, LHX2, ANAPC15, EREG, PIBF1, TOPBP1, FGF20, PSMB10, NDFIP1, CNTRL, IL7, CEP164, ERN1, DLGAP5, SELENON, SHH, ATM, BABAM1, STAG1, PROX1, CITED1, TERF1, CASP3, TBX2, CUL4A, RRAGB, F2RL1, IGFBP5, DMRT1, PAF1, CD209, SASH3, CCL7, EP300, AKNA, ANG, CDKN1C, MEF2C, PRKACA, NCAPH, FGFBP1, HSPA2, ING2, PLA2G2D, EGFR, ANKRD17, E2F1, BRCA2

Column: 41598_2022_12610_MOESM2_ESM.xlsx-Supplementary_Table_S9-Unnamed_57
Caption: of patients in the BKT cohort are shown in Table 1 and Supplementary Table **S1**  Supplementary Tables
Genes (58): IL12A, MIF, ZNF385A, SOX11, MSTN, PSMC1, MEIKIN, LSM10, DUSP1, FZD9, AKT1, PLA2G1B, MRE11, GREM1, MAPRE1, NF1, PRKCQ, CASP3, RBM14, SPO11, PCBP4, CDKN1C, TERF1, EMC10, SIX3, PTEN, TADA3, CHEK1, GJC2, CARD11, KMT2E, GPR132, ORC1, XCL1, HLA-DMB, CGRRF1, NDRG4, EVI2B, MAP3K5, RPA4, CDC6, KDR, TBX5, E2F4, PTTG2, LILRB2, ILK, SDR16C5, FCGR2B, UBE2C, HYAL1, CDKN3, GIGYF2, NEUROD1, PDCD10, NEDD1, IL6, CENPS

Column: 41598_2022_12610_MOESM2_ESM.xlsx-Supplementary_Table_S9-Unnamed_58
Caption: of patients in the BKT cohort are shown in Table 1 and Supplementary Table **S1**  Supplementary Tables
Genes (58): IL6R, GIPC1, GRN, NACC1, SOD2, DOCK7, FOXN3, MTBP, CNOT6, NPM2, NF2, PSMB11, CGREF1, PML, ECT2, SNAI2, IL12B, E2F6, EGR3, IRS2, CDC20, E4F1, CDKN2A, DONSON, IGF1, AGO4, ARG1, GPNMB, TEX19, BRCA1, INSM1, TNFRSF21, SPDYA, CNOT2, CDK10, MSH2, HLA-DPA1, GPAM, FAP, SYF2, MNDA, UBE2B, DISP3, RCC2, GJA1, PSMC2, MAD1L1, MMP2, TOPBP1, TPX2, ORC2, EZH2, CEP43, FGF10, SDC4, TERF2, CARM1, ESRRB

Column: 41598_2022_12610_MOESM2_ESM.xlsx-Supplementary_Table_S9-Unnamed_59
Caption: of patients in the BKT cohort are shown in Table 1 and Supplementary Table **S1**  Supplementary Tables
Genes (60): FAP, CIB1, DCUN1D3, KANK2, CHEK1, NOP53, ATM, BAG6, AURKA, VSIR, RBP4, IKZF3, HAS2, BAX, IGF2, WNT3A, PTN, EDN1, HAVCR2, TOB2, PSMC3, MUC1, FOXN3, PAXIP1, GNRH1, MEPCE, NOX1, CHRNA7, DDIAS, GLI1, MLH1, TUBB4A, ZP4, SMARCD3, IL10, EME2, MMP9, MAD2L2, HLA-DPB1, ZWINT, CDC27, EZH2, MAEA, CNOT3, CCND2, NOTCH1, SPEG, IL12RB1, NUMB, PHC1, ORC4, LEP, E2F8, MEIOB, EPHA2, EGFR, KCNA1, MDK, PPARG, PLK2

Column: 41598_2022_12610_MOESM2_ESM.xlsx-Supplementary_Table_S9-Unnamed_60
Caption: of patients in the BKT cohort are shown in Table 1 and Supplementary Table **S1**  Supplementary Tables
Genes (61): LOXL2, FOXP1, NEK6, ORC5, RBL2, FKBP1B, EDN3, GML, PAK4, BRIP1, TACC3, ZNF268, PDE5A, WNT3A, GIGYF2, CHRNB2, SAV1, CCDC88B, TGFB2, SFTPD, PLK3, IL12A, CD22, HEPACAM, ANKRD31, HLA-E, H2AX, ATAD5, FGF10, CIP2A, NLRC3, TUBB4B, MRE11, STOX1, ZWINT, CCND3, NRARP, NINL, ZNRD2, TFDP1, NFATC2, HIF1A, PLAAT3, CNOT4, DNAJA2, PRKDC, OVOL1, CIT, TGFB3, PTPRC, PSMC4, EME2, HMMR, NBN, SMO, EP300, IL13, RHOA, GEN1, PTPRM, PLD6

Column: 41598_2022_12610_MOESM2_ESM.xlsx-Supplementary_Table_S9-Unnamed_61
Caption: of patients in the BKT cohort are shown in Table 1 and Supplementary Table **S1**  Supplementary Tables
Genes (57): PDGFC, TRNP1, CCNE1, TNFRSF14, PSMC5, SFN, CEP43, FEN1, HLA-G, MSH3, PLK5, LGALS9B, PTPRZ1, FAM107A, TGFBR1, EP300, TFDP2, CARM1, PLA2G2F, TIRAP, RXRA, ARTN, SERPINB1, HORMAD1, EVI2B, SYCE2, ZNF268, SELENOK, FHL1, CD38, PAWR, CEP131, HSPA2, NUDT6, APC, ATM, TNFAIP3, HMGB1, MLXIPL, PAFAH1B1, SOX10, APP, GJB6, DBF4B, BTN2A2, CENPX, UBD, FOXJ1, RPL26, FGF10, PDCD4, EGF, CDKN2B, ARNT, IL15, IL12B, FBXO5

Column: 41598_2022_12610_MOESM2_ESM.xlsx-Supplementary_Table_S9-Unnamed_62
Caption: of patients in the BKT cohort are shown in Table 1 and Supplementary Table **S1**  Supplementary Tables
Genes (58): VASH1, FCRL3, PSMC6, PCNA, CDKN2C, MSH4, LILRB1, IL21, PTBP2, ARHGEF2, DCTN2, NF1, FOXN3, CNOT2, IL18, TP53, HRAS, CNOT1, CEBPA, SOX4, HMGB1, EGFR, HMGB2, NQO2, TGFBR2, FLT3, RAD54B, PYCARD, VPS4A, SOX11, LHX1, CEP152, FGF8, CDT1, PAX6, HSP90AA1, DLG5, SDCCAG8, KATNB1, IL1A, EZH2, TPRA1, ERCC1, CEP250, FAM107A, CCL2, ADAMTS1, GMNN, SHH, IL13, LEF1, ZMIZ1, RGCC, SYCP2, CD40, SPATA22, BMP10, ERBB2

Column: 41598_2022_12610_MOESM2_ESM.xlsx-Supplementary_Table_S9-Unnamed_63
Caption: of patients in the BKT cohort are shown in Table 1 and Supplementary Table **S1**  Supplementary Tables
Genes (58): MYBBP1A, TACC2, MSH5, NUMBL, LSM11, HES1, LRP2, PPARGC1A, MYO16, PLCL2, ZFP36L1, HUS1, ANAPC10, CDC6, CCNO, CD80, SIX1, ENTR1, MDM2, FGF10, HMOX1, IL1B, MZB1, LEF1, CD274, CATSPERZ, GLI1, PRMT1, JAK3, TNFRSF13C, FOXM1, BRD7, CD74, GML, FOXE3, EIF4E, TCIRG1, CRLF3, IL15, TGFBR3, WDR6, BRCA1, MARCHF7, EREG, TNMD, CHEK2, NRAS, PCNA, PSMD1, RPS3, FAM107A, BTG2, TPM1, CX3CL1, CNOT3, MAEL, FAP, CDC7

Column: 41598_2022_12610_MOESM2_ESM.xlsx-Supplementary_Table_S9-Unnamed_64
Caption: of patients in the BKT cohort are shown in Table 1 and Supplementary Table **S1**  Supplementary Tables
Genes (59): NR4A1, GSTP1, HUS1, ERCC4, CCNE1, RASSF1, LEP, USP19, CDC45, LYN, CDKN2C, MEF2D, FLT3LG, ZNF580, GNAI2, VIP, PHF8, AURKA, CENPA, EIF4EBP1, COPS8, INS, BMP4, PSMD2, CD320, DCTN3, CD86, BAX, CD81, DDIAS, LZTS1, P2RY6, CLEC4G, PDCD2, ZNF335, TRIAP1, NDC80, CCL5, CDKN2D, CTHRC1, FBXL7, MAPK15, TBX3, CNOT7, TP73, GINS2, NDRG4, FHL1, APP, IL18, CNOT4, BRCC3, AKT1, SFN, MYBL1, ASPM, CNOT1, IPO7, HUS1B

Column: 41598_2022_12610_MOESM2_ESM.xlsx-Supplementary_Table_S9-Unnamed_65
Caption: of patients in the BKT cohort are shown in Table 1 and Supplementary Table **S1**  Supplementary Tables
Genes (54): PRMT5, MAP3K5, CDKN2D, VIPR2, ILK, EGFL7, YTHDF2, ERN1, FHL1, INSR, WEE2, ATF5, FGFR1, WNT2, BMPR1A, FANCA, CHEK2, PSME4, ANXA1, TFDP1, NACC2, GNAI3, CDCA5, ADCYAP1, ATM, LGALS9, PSMD3, IGF1, CEP250, LGALS9C, UBD, TLR9, PLCB1, EIF4G1, PLK1, SMC2, TERT, GEN1, KLHL41, BTG3, HPN, GTSE1, PAK1, EHMT2, PEX2, DMRTA2, CCNE2, ZPR1, TMEM131L, CCL19, RGCC, E2F8, FOXM1, SPARC

Column: 41598_2022_12610_MOESM2_ESM.xlsx-Supplementary_Table_S9-Unnamed_66
Caption: of patients in the BKT cohort are shown in Table 1 and Supplementary Table **S1**  Supplementary Tables
Genes (57): RRP8, PSMA8, SASH3, PKD2, ICOSLG, NCKAP1L, CDKN3, IK, BABAM1, FOXC1, CASP2, PDGFB, TAFA1, STAT3, PSMD4, FBXO5, IGF2, BRD4, OSR2, TFDP2, POLA1, KCNA5, SF1, XCL1, PLCB1, TRIP13, STAT1, CHEK2, ECD, PRMT2, HRAS, IKZF1, IL24, DCTN2, THPO, SIRT2, CENPC, MTA3, SIRT6, DBF4, TUBGCP3, AIF1, ZNF830, S100A6, MMP2, LYN, IRAK1, FANCD2, SOX11, ORC1, TREX1, RIPK1, ESR1, FOXE3, LHX5, WEE2, ANG

Column: 41598_2022_12610_MOESM2_ESM.xlsx-Supplementary_Table_S9-Unnamed_67
Caption: of patients in the BKT cohort are shown in Table 1 and Supplementary Table **S1**  Supplementary Tables
Genes (55): CCNB1, RPTOR, CBX3, ORC6, MMP9, PLAGL1, ITGA2, RRAGB, PSMD5, POLD1, PRMT1, CNOT1, ANGPT1, EYA1, HTR2B, LAMTOR5, NCSTN, PRKCD, PDGFB, RCC1, TP53, MLH3, PLA2G2E, SFRP1, SYCP3, MAPK15, LRG1, TBX2, PPP1R15A, ABRAXAS1, BRD7, VAX1, USP16, NR2F2, CCL26, SPN, ABCB1, PPARG, GINS1, SHH, RPS27L, FBXW11, LRP5, USP17L2, CENPV, RASSF10, RBM14, APLN, MDK, PHB2, IGFBP2, NR2E1, SYCE1, E2F7, DCTN3

Column: 41598_2022_12610_MOESM2_ESM.xlsx-Supplementary_Table_S9-Unnamed_68
Caption: of patients in the BKT cohort are shown in Table 1 and Supplementary Table **S1**  Supplementary Tables
Genes (51): BMI1, RASAL3, ASCL1, CLASP1, UHRF2, SIRT2, SPAG5, PCNA, TP53, PIM1, ORC3, CDKN3, CD209, CNTRL, POLD2, TBX5, KLF4, JAK2, EP300, HYAL1, TGFBR1, MYO16, PLK1, GPER1, GPNMB, CDCA5, RAD51C, PML, APEX1, NOG, PDPK1, TUBG2, JAML, TNFRSF13B, SMC5, IHH, F3, CNOT6L, PSMD7, CNOT7, BTK, MNAT1, HAUS1, NCAPD2, CNOT12, TP73, CSNK1D, SHH, PIM2, PKN1, BTN2A2

Column: 41598_2022_12610_MOESM2_ESM.xlsx-Supplementary_Table_S9-Unnamed_69
Caption: of patients in the BKT cohort are shown in Table 1 and Supplementary Table **S1**  Supplementary Tables
Genes (53): SKI, CNMD, GSTP1, UBE2C, GPR132, DLC1, RAD51B, ID1, IL1B, HAUS5, SIX3, POU4F1, ECD, CDK1, NAP1L1, MAD2L1, THBS1, STAMBP, CCR3, GOLGA2, TNFAIP3, CKS1B, NPM2, MTOR, FABP7, SPTA1, WAPL, REC8, USP16, ADCYAP1, CLCF1, TRIM35, POLE, MAD2L2, VEGFA, HHEX, JUN, IFNK, POLA2, CSNK1E, HYAL1, PSMD8, PLCB1, MYOCD, SOX18, DYNC1LI1, MECP2, GHRL, EREG, CDC14B, MOV10L1, FOXJ2, ZBTB17

Column: 41598_2022_12610_MOESM2_ESM.xlsx-Supplementary_Table_S9-Unnamed_70
Caption: of patients in the BKT cohort are shown in Table 1 and Supplementary Table **S1**  Supplementary Tables
Genes (52): IL2, MRNIP, HEXIM1, TOPBP1, IGF1, PELI1, IL27, POLE2, TYROBP, TMIGD2, PPP2R5B, PHB2, NDE1, NDRG1, ID2, ABL1, HMG20B, RB1, MYB, PLCB1, PGF, BRD4, KLHL18, TACC3, PRKG1, RNF112, GPR3, PSMB11, HES5, SPDYA, SLC6A4, DONSON, TMEM115, MDM2, CENPE, STAT5B, DDX4, HMGCR, BTC, AKT1, HLA-DMB, VEGFC, TNF, ADIPOQ, FBXL7, CKS2, PSMD9, CRADD, RERE, NEK10, FOXO4, FAP

Column: 41598_2022_12610_MOESM2_ESM.xlsx-Supplementary_Table_S9-Unnamed_71
Caption: of patients in the BKT cohort are shown in Table 1 and Supplementary Table **S1**  Supplementary Tables
Genes (53): CNOT10, FZD3, ABL1, IHH, ERCC6L, PIDD1, CCND1, CNOT6L, WHAMM, PLCG1, PIBF1, SCGB1A1, ANAPC16, TGFB2, MAJIN, SMARCD3, EVI2B, MFN2, TAOK3, MRE11, CENPF, MDM4, SYK, RNF43, HAUS1, STOX1, TP53, RRP8, HMOX1, BTG2, KCNA5, PSME4, UBR2, NF1, ADAMTS8, CNTF, HLA-DPA1, CCNB1, NQO2, NOP53, PTEN, CD46, SLC39A10, PRDM7, XDH, PSMD10, SPAG5, ADARB1, CITED2, SIN3A, PIWIL2, IL2RA, CYP1A1

Column: 41598_2022_12610_MOESM2_ESM.xlsx-Supplementary_Table_S9-Unnamed_72
Caption: of patients in the BKT cohort are shown in Table 1 and Supplementary Table **S1**  Supplementary Tables
Genes (54): NOTCH3, STXBP4, NBN, NCAPD3, CNOT11, TGFBR1, LCMT1, E2F8, MEN1, FOXO4, C6orf89, FYN, EZH2, RGS14, PEMT, NDC1, PTPRC, NANOG, CNOT9, SPDL1, TERB1, SCG2, DCTN1, CARM1, LST1, GPR15LG, DCUN1D3, CNTFR, HPGD, TFRC, MEF2C, MGA, NF2, CHEK1, SCRIB, GLMN, APC, PSMD11, CLTC, IL4, SYF2, TUBA1B, MCC, RDX, HLA-DPB1, CENPE, IL10, PLXNB3, SMO, ZNF385A, WNT1, FERMT1, CKS1B, BRD4

Column: 41598_2022_12610_MOESM2_ESM.xlsx-Supplementary_Table_S9-Unnamed_73
Caption: of patients in the BKT cohort are shown in Table 1 and Supplementary Table **S1**  Supplementary Tables
Genes (49): PRMT2, CKS2, HTR1B, CNOT6L, NANOGP8, SOX10, CIT, PRKACA, VTCN1, HMGA2, CNOT8, EIF2AK2, GAS1, MRE11, ATM, NUP62, MYBBP1A, LRRC32, NUDT6, PSMD12, PPP1CC, TGFBR2, RYBP, IQGAP3, FAP, CENPF, TUBB3, HEXIM2, AR, NEDD1, DDRGK1, TRIAP1, ATOH8, MEF2C, IL6, FBXO7, KHDRBS1, TEX15, MEIOC, HLA-E, BAX, WNT2, DDB1, FGF1, NPY5R, KITLG, AGGF1, SUN1, NOTCH1

Column: 41598_2022_12610_MOESM2_ESM.xlsx-Supplementary_Table_S9-Unnamed_74
Caption: of patients in the BKT cohort are shown in Table 1 and Supplementary Table **S1**  Supplementary Tables
Genes (53): RAG2, CETN1, EIF2AK4, MAD2L1, MIF, MED25, ABL1, BABAM2, UBD, STRAP, MEN1, GAS2L1, PAFAH1B1, PSMD13, ANAPC16, PTN, PRMT1, CNOT10, CAV1, SMARCD3, FGF2, PDCD1LG2, TGFBR3, OCSTAMP, CBX5, NEK2, PSMB11, SPINT1, RNF212, FBXL3, CEP43, TRAF6, ID2, ITGA4, PCBP4, HLA-G, MUC1, STOX1, GAS2, NCAPH, P2RY6, CNOT6L, GTSE1, ZWILCH, TUBB4A, PRKCA, IL6ST, GADD45A, YAP1, PTPN22, WNT5A, PLK3, TEX12

Column: 41598_2022_12610_MOESM2_ESM.xlsx-Supplementary_Table_S9-Unnamed_75
Caption: of patients in the BKT cohort are shown in Table 1 and Supplementary Table **S1**  Supplementary Tables
Genes (53): STXBP4, ITGB3, WDR6, PTPRC, WNT7B, CDCA8, SPO11, IL21, PRKD1, CNOT6, IL10, REG3G, ZNF385A, BMPR1A, IFNG, CASP2, NR2E1, HMGB1, MSH2, NDFIP1, MPL, UHMK1, PSME1, CCNY, DDX3X, TUBB4B, CTCF, TEX11, HUS1, CAV2, NPM1, ADAM17, PLA2G2D, CDK1, FGF7, TP73, ATM, PAK1, FBXO43, CETN2, CFDP1, FBXO5, DCUN1D3, SUZ12, PAX6, DCTN2, FBXO7, NEDD1, FOXN3, MAP3K20, GAS6, MDM2, TNFSF4

Column: 41598_2022_12610_MOESM2_ESM.xlsx-Supplementary_Table_S9-Unnamed_76
Caption: of patients in the BKT cohort are shown in Table 1 and Supplementary Table **S1**  Supplementary Tables
Genes (51): AKAP8L, C6orf89, BTN2A2, CGRRF1, SOD2, PLK3, EPGN, CDC14C, ZNF318, CDC73, PSME2, CNOT10, CNOT6L, TPRA1, WNT2, TP53, LAMTOR5, PPP2CA, MSH6, CCR2, JUN, CFL1, DDX20, MECP2, MYDGF, FAM107A, IL12A, N4BP2L2, KANK2, APOD, NCK1, PSMB11, NEUROD4, CNOT2, BAX, GEN1, OSR1, GATA6, CDC5L, CNOT12, CASP3, PLAGL1, FMN2, GREM1, HES1, KRIT1, FGF9, ODF2, MUC1, CDON, BCL2

Column: 41598_2022_12610_MOESM2_ESM.xlsx-Supplementary_Table_S9-Unnamed_77
Caption: of patients in the BKT cohort are shown in Table 1 and Supplementary Table **S1**  Supplementary Tables
Genes (53): AKIRIN1, COMP, NFATC2, IGF1, IL12B, TNFRSF21, TAOK1, ORC1, PLK5, FBXO7, DYNC1H1, PRDM9, CNOT3, CDC25C, JMY, CRADD, MEIS2, DCUN1D3, CDX2, AIMP1, CLEC4G, NBN, PCM1, HBP1, DUSP10, PROX1, SPDYA, ANAPC15, TERT, KCNH5, CEP250, BCL6, TACC2, PPP2CB, RNASEH2B, FGF10, RBL2, HINFP, CGREF1, FEN1, PDGFB, VEGFA, PLK4, PLK1, VCAM1, SYCP2, OVOL2, ANKRD31, NCAPH2, NF1, MAD1L1, AREG, IK

Column: 41598_2022_12610_MOESM2_ESM.xlsx-Supplementary_Table_S9-Unnamed_78
Caption: of patients in the BKT cohort are shown in Table 1 and Supplementary Table **S1**  Supplementary Tables
Genes (52): GNRH1, MEGF10, ANKRD17, UBE2E2, DYNC1I2, RAD17, ANAPC10, CCSAP, CENPA, VAV3, KDR, CCND1, HAVCR2, CNOT10, BST1, VPS4A, PML, CDK5R1, RRAGA, CNOT4, PSMD13, PAFAH1B1, CHEK2, NUDT16, ASNS, PSMC3IP, PDGFRB, VEGFC, CX3CL1, FGFR1, IL12RB1, ZNF385A, MEIOB, STAG2, CENPQ, PNP, MTBP, ATM, ATP5IF1, GPR15LG, NFIB, NIPBL, HUS1B, IGF1, ZAP70, TERT, CTC1, FGF8, PDCD10, LEF1, RBPMS2, PLK3
